Gene lists read by software from the paper's tables and supplementary files (Rummagene). Names were converted to human gene symbols, whatever the organism studied; row order is not kept.

Genes (14): A2M, A2ML1, ACTN1, ACTN4, C3, CAT, FN1, GLO1, HP, ITIH4, KRT9, LTA4H, SERPIND1, TPI1
Column: fendo-13-790586.nxml--Gene
Caption: including protein name, gene name, glycosylation site, and molecular weight information, is summarised in **Table 2**  Detailed information of the top 15 proteins with significant differences between the DN and NDRD groupsHPC4B; C4B_2; LOC100293534SERPIND1CATC3FN1A2MTPI1GLO1KRT9A2ML1ACTN4LTA4HITIH4ACTN1

Paper: PMC9009518
